Gene lists read by software from the paper's tables and supplementary files (Rummagene). Names were converted to human gene symbols, whatever the organism studied; row order is not kept.

Genes (35): HBD, GOLGA2, NUDT21, ANXA6, PRDX1, TAX1BP3, FERMT2, C6orf58, NIPSNAP1, MAPRE1, CPA3, FLOT1, RPL10, ARSA, ARCN1, CALML5, UBE2K, PRKAR2A, RPL27, SEC61B, TMSB4X, BUB3, BGN, DNM1L, AKR1A1, HBB, RAB2A, DMD, EEF1B2, CRYL1, ASPH, ATP6V1A, RARS1, RPL4, DARS1
Column: ODI-31-865.nxml-TABLE_1-Protein_name

Genes (54): RAB7A, PRKAR2A, GOT1, MYL6, TAX1BP3, FERMT2, CDC37, COX4I1, RPL22, SND1, PRDX1, PDCD4, DMD, SLC27A1, ALDH16A1, EIF3K, HNRNPH1, DNM1L, COL6A3, ZW10, CPA3, BUB3, CMPK1, MATN2, SART3, CAP1, SEC61B, CCT8, IARS1, RAB27B, P4HB, SSR1, NBAS, PKP2, SEC24A, RAB14, PDIA4, NIPSNAP1, SYPL1, TPM1, IRF2BPL, SPTBN1, DLG1, TPM2, EIF5, NDUFA9, LEMD2, SCFD1, HNRNPL, RAP1B, ANXA4, ATIC, RPS3A, TSN
Column: ODI-31-865.nxml-TABLE_2-Protein_name

Genes (44): SND1, P4HB, RAB7A, MTAP, TRAM1, RPS14, ALDH16A1, CALML5, SLC25A11, AKR1A1, TSN, SSRP1, TPM2, IARS1, NDUFA10, IRF2BPL, HBB, HNRNPL, MYL6, RAB14, S100A11, RPL34, ANXA6, NDUFA9, EIF5, DARS1, COX4I1, TPM1, RAB2A, TMT1A, CDC37, DMD, DNM1L, HNRNPH1, RPL24, SEC24A, PKP2, SPTBN1, HSPH1, ATIC, CCT8, CAP1, NOP56, ARCN1
Column: ODI-31-865.nxml-TABLE_3-Protein_name

Genes (2429): ALDH1L2, MCCC1, OTUB1, B2M, TPI1, EIF2S2, ROCK2, HMGCS1, BPIFB2, ERLIN1, OGDH, AAAS, COL4A1, GMPS, ENO2, DBI, UBXN1, RPS16, EMILIN3, GALNT3, FKBP9, KRT6A, MVK, SDHA, C9, ALAD, PLOD1, DNAH7, C8B, PFKL, DYNC1LI2, ZW10, NOLC1, UBE2L6, MEST, GLIPR2, SCD, STAT3, PYCR2, RPS10, SPINK5, PAFAH1B3, APOA4, ANXA4, ACTG1, BASP1, HINT2, OLFML1, EMILIN1, HIBADH, FBL, PKP3, ATP6V1B2, GLO1, CCT4, NCALD, H1-2, AACS, ABHD14B, DSP, EEF2, TUBA4A, UBQLN1, LCP1, PSMC6, TTR, GSTM2, FBLL1, H1-4, ALDH2, PCBP1, SMARCE1, CRYZ, KCTD12, GLA, SLFN5, MGST3, DIAPH1, GNG5, ACSF2, REEP5, MAN2B1, TMOD3, PNPT1, GBE1, TRIM47, RPL27A, MPO, PAICS, DNAJB11, CPNE1, PICK1, SLC44A2, FAH, MON1A, PCMT1, PSMB6, EIF3F, RPS19, NSFL1C, KRT79, GAA, COL2A1, CDH13, ITGA3, RSL1D1, SERPINE2, BZW2, FABP5, NUMA1, KRT77, NIBAN2, EML3, PON1, SYAP1, GNG12, POLR2C, CNDP2, SNX5, MUC5AC, RAN, ELOC, RPS15A, ARPC1A, BPHL, SCRIB, RPL10, MYO6, SNX3, SLC44A1, AK1, ITPA, SMCHD1, FMR1, MDH2, C8orf82, COPB2, ATP5F1C, PRKAG1, CUTA, PFN1, H6PD, ALYREF, VAMP3, SELENOP, FADS2, BCAP31, VIM, KATNAL2, IFI16, CPPED1, NFIC, RPL36, HNRNPC, ISOC1, BPIFB1, ADRM1, LAMB1, PAWR, PODXL, PNPLA6, GNL1, MARCKS, SF3A3, ACTN1, SUCLA2, NEB, CCDC22, PLIN3, TPT1, EMC1, LAP3, UAP1, HNRNPM, MFAP4, TAX1BP3, STMN1, EML2, LIN7C, H3C15, REEP6, GLRX, PPIH, TPD52L1, C6orf15, MYL1, ARPC1B, PDIA3, RPL38, CYB5R1, OPRPN, TSPO, KRT23, NES, GBF1, NDUFA10, SNX1, DLG1, PKP1, IGF2R, MATR3, CISD1, PIGR, CTTN, ENO1, PRPSAP1, RHOT2, ELOB, PSAT1, BDH1, RPS6, CYCS, SYNJ2BP, ACTN4, RPL18A, PARP1, NHLRC2, RPL23, PGD, ACADVL, S100A9, DBT, ADPRS, CCAR1, BCAS2, SF3B2, ALG11, ERH, BLVRB, RUVBL1, CD109, ANXA5, RACK1, PIGT, SARNP, UBE2K, MYH11, ARFGAP2, RPS28, AFDN, EEF1D, CNPY2, YBX1, UQCRC1, HACL2, RANGAP1, LGALS7, ADD3, DAZAP1, PDE12, SCAMP3, CTSB, NID2, ATP6V1F, MMUT, HDHD5, GNE, MYO1B, COMP, ERO1A, KLC1, PTGES3, KCTD14, LTBP4, EPPK1, NADK2, PDLIM3, UBQLN2, FLNB, QTRT1, TMPO, ARHGAP18, ALDH9A1, MGLL, MRPL23, C3, ABI3BP, LETM1, PCYT2, JMJD7, FGB, PDLIM4, BPNT1, SAE1, ZC3HC1, DIS3, AEBP1, AFG3L2, COPB1, PHB2, ICAM1, NT5C, CYP2J2, UBA1, ACADSB, SF3B1, NRCAM, EPG5, HSPB1, NDUFS3, ERLIN2, COL14A1, LAMP2, SLC25A3, VAT1L, EPCAM, PRXL2A, ACOX3, SAR1A, NUDC, MME, AP2M1, MNS1, MYL6, RPL35, KRT14, WASHC5, VDAC2, TSTD1, ISOC2, HAPLN1, SETD3, SDF4, RAB3D, GLTP, FBLN2, PAPSS1, XTBD1, KYNU, TBL2, RBM14, ARFGAP1, PSMD4, ESRP1, EPS8L2, RAB18, SYCP1, NAXD, PTX3, TUBB4A, SPTLC2, ATP5F1B, PPIC, HSPE1, TRADD, RPL29, SRSF7, IMMT, ACE2, VAMP8, FLII, LRBA, TENT5A, C8G, CALR, PYGB, TJP2, EIF4G2, RPL3, TMEM245, NPM1, FDFT1, COPE, RPS15, ILK, ITGB1, LGMN, CYRIB, SEC61A1, HACD3, COX6B1, PTPN1, HSPH1, SLC39A7, P3H3, PSPC1, DSG1, DAD1, CAMK2D, HRNR, PGAM5, EPN1, KRT3, RPS20, TMED7, MOGS, SRM, MACF1, IDH3A, NUP205, PDLIM2, COPS3, FKBP4, LTBP2, ATP6V0D1, ACADM, TWF1, PC, FBXL8, SCGN, ARPC5, LSS, TARDBP, CDK5, CST3, DCTN5, HSPA5, CSTA, STAC2, BOP1, HNRNPA0, GLRX3, CIRBP, FXR1, PYCR1, IGF2BP2, GSTM1, GFAP, TOM1, HAGH, SERPINH1, CDH5, ETF1, EHD2, ACO1, TYMP, SHTN1, KRT1, SH3BGRL2, EML4, GYG1, TPD52L2, ACTC1, OXSR1, TGFB1I1, COXFA4, YWHAZ, TMEM63A, AQP1, PRSS3, AHCY, APCS, MCFD2, SEC23IP, HNRNPDL, ORM2, ATP2A2, COL3A1, PAFAH1B1, KANK2, MYL9, PLPP3, CDH3, RTCA, PDP1, CYBRD1, PSMC2, RPS23, CP, FUCA1, S100A8, AGRN, SFN, PEA15, GALM, PLS3, SSRP1, SRPX2, IRGQ, SPCS2, HADHB, ITGAV, VTI1B, TPR, OAT, GSTK1, HSPA2, UAP1L1, LTA4H, SF3A1, VBP1, PMM2, STXBP3, PDK3, MAP2K4, LRRC59, RBM12, ACTR1A, ALDH1B1, MMP11, PELP1, BAG2, SART3, UBA3, MYG1, PSMC5, ADAR, RBM39, GFUS, DNAJB1, HSPD1, ALDOC, UBE2L3, RPS27L, NIT2, PAPSS2, FKBP10, CLEC11A, CTBP2, GALNT6, ANKFY1, ACTBL2, KDELR3, PLOD3, GMPPB, PSMG2, SDCBP, GATM, MEN1, XPC, P4HA1, ACAA1, EPRS1, APRT, ETV6, ACAN, PNP, ATP5F1D, RPL32, DTD1, TMEM205, PSMC1, COMT, MDH1, UBE2J1, EHD3, HNRNPA2B1, RPA1, FLOT2, COPZ1, BARD1, ZNF185, ECI2, FMNL2, EMD, AP2B1, AARS2, RAB7A, NIPSNAP1, PKP2, EPB41L3, ITIH1, STING1, HP, TKT, SPTBN1, PRSS33, C1QBP, DAG1, PDCD4, RPS21, HLA-C, S100A4, LAMP1, TBC1D4, PITPNA, GOLGA5, RPL19, PPIB, FCSK, TUBB2B, DDX46, PNMT, TPM2, DSG2, CAPRIN1, DUSP23, SPR, SRSF1, HNRNPU, HNRNPF, TMEM258, KRT18, DNAJC17, CNTN1, PSMA4, ESYT2, RRBP1, CSNK2B, CRAT, TRMT112, GOLGA2, SAMHD1, PURB, VTA1, TUBB4B, LLGL2, TMEM109, PURA, SHMT2, CNOT12, CAP1, LBH, PGRMC2, GTF2I, FLNA, CRIP2, MTPN, ALDH7A1, NPM3, DCPS, TFG, RPL12, CFL2, PTPN11, THBS3, PRPH, CHMP4B, HNMT, OSBPL1A, ILF3, TNFAIP2, TOP2B, IQGAP2, HEBP2, DUT, AMBP, OAS3, SNRPB2, CORO1A, ITIH4, TM9SF1, PYGL, SNX2, NAP1L1, OCIAD2, LGALS3, FKBP1A, CFHR1, SORT1, IQGAP1, SHMT1, SORBS2, PPP1R12A, CPSF2, PA2G4, AGL, CDC42, AARS1, TUBB, DLD, UGP2, MYO1C, COL4A6, GANAB, EDF1, SRP19, CPSF6, LEMD3, CEACAM6, RAD23B, SPON1, SOD3, DNAJC13, ZC3HAV1, TOMM70, GGT5, PCBP2, VARS1, RPL24, TMF1, DPM1, DDX1, FGG, IPO5, ABHD11, SEC24C, S100A1, ITGA1, LASP1, UFD1, CALML5, VPS13C, ANP32E, GPI, SNRPG, ATP6V1D, CRYAB, COL6A2, LGALS1, LCN2, POLDIP2, PSMC4, PTPN23, MECP2, UQCRC2, TRIM23, TXN, PPP2R1A, PPP1CB, LSM3, GMFB, CRYL1, RPL4, PSMD9, AP1B1, TMEM43, ARFIP2, PRDX6, SLC2A1, UBR4, CNN1, ALDH4A1, GNAO1, SDR16C5, ACTB, AP2A2, FIS1, ERGIC1, PGAM1, PCK2, COPS4, GPX3, TMED5, DES, XRCC5, PRDX3, RETSAT, SIAE, NUP107, FSCN1, MAPK1IP1L, LUC7L3, NDUFS1, HTRA2, COTL1, TNC, CTNNA2, PPL, UGDH, HS1BP3, RALY, COPG2, TGFBR3, SEC23A, GUK1, MAVS, PSMD5, OLA1, SYNCRIP, UTRN, SDC1, RPLP1, PRDX4, LRRC47, PDIA6, G6PD, TACSTD2, KLK14, SSR1, PPA1, SNTB1, DCTN2, MICALL1, UGGT1, TBCB, HBD, COL4A2, SFRP1, PRPS2, PRKRA, LAMA4, HSP90B1, MAT2A, RAB34, GNG7, HEXB, PRCP, COPA, MAPRE2, PDS5B, NCAN, MIEN1, EIF3E, HSD17B4, QPRT, TCP1, CAV1, CNP, ARF4, PHPT1, CAT, CPSF7, TBC1D8B, H4C1, S100A16, TRAP1, H1-3, AIP, LSM5, KHDRBS1, SNRPD2, SQOR, BCKDHA, JPT1, ABAT, CKB, SLC25A12, AFM, MYL3, HIP1R, SPTB, GALE, NT5DC2, VSNL1, RPL9, THBS2, CANX, FIP1L1, ALDOA, SERPINF1, PDCD6, CALB2, CAND1, PSMD1, MATN4, GC, SEC63, UFL1, GALNS, SCRN1, TARS1, SH3GLB1, PREP, MYH10, APP, TPBG, SPTAN1, STT3B, MT-ATP6, RAB27B, FTH1, F12, USP7, LBP, RPS12, EHD4, HRG, STAB1, ERAP1, GP2, UROD, BSPRY, MACROH2A1, CROCC, ASS1, ALDH1A1, CYFIP1, TBC1D24, PCCB, P4HB, PLEKHA6, ARL8B, SMOC1, PGRMC1, TMBIM1, CD9, RPSA, CTBP1, PRNP, MCM3, MRPL19, CDS2, SURF4, MON2, SNX6, NANS, PPP2R5A, EXOSC3, EGFR, LDHA, SSBP1, RBM3, TAGLN2, ZNF428, PRKCSH, GNB2, PARP4, LRP1, CFB, RPS24, TNNT3, CD59, DERL1, FERMT2, SERPINB9, TPPP3, ATP6V1A, QDPR, PPP4C, CHDH, EWSR1, RPL7A, ADAMTSL1, PDHB, YKT6, B4GALT1, NCKAP1, FUBP3, GART, DDRGK1, PSME2, PSME1, FAM120A, PFDN6, ILF2, DYNC1H1, CCT7, RPL14, PPOX, NOP58, HSD17B8, VWA5A, ATL1, PRPF4, PTK2, COL15A1, HEBP1, ASRGL1, ALDH16A1, FAM169A, HMCN1, AKT2, PXN, RAD50, CTNND1, UBE2N, DPYSL3, MLPH, IDH2, STOML2, ESYT1, RPS5, PFAS, MAPRE1, MGST1, MFAP2, LIN7A, TXNDC5, RPL27, PABPN1, PSMB4, MMS19, PDXK, MAPK1, ABCF1, TTC38, NUCLEOLIN, C4A, YWHAB, KRT13, TMEM214, LPO, DNAJC3, NHERF1, PSMA1, AKAP8, COG3, OSTC, NACA, RAB5B, BYSL, CHI3L1, CYB5B, SCRN2, SND1, SRCIN1, COL16A1, PTGR1, CMPK1, NUDT21, IARS2, TOMM22, NIF3L1, EPM2AIP1, SAFB, PML, GALNT2, PARK7, PRPF19, CADM1, SRP54, ARCN1, RPLP2, ARHGAP1, NELFA, COX4I1, SEC22B, DYNC1LI1, COL21A1, USP9X, CD55, RBM47, ARMC10, FBXO22, GIT2, TALDO1, SCP2, CALU, ACTR3, PAIP1, KCNN4, PAFAH1B2, MRPL4, CCAR2, UQCRQ, SEC23B, H3C1, POLR1C, MDK, S100A7, TNNC2, SELENBP1, VCP, AHNAK, SPTBN2, MAL2, LSM2, APOA2, LUM, EPHX1, COG1, YIPF5, CLSTN1, PPP1R1B, TSG101, KIF5B, TESC, ACAT1, TOLLIP, BAG5, TRAPPC3, HSPA9, CD74, CARS1, PIP4K2C, HNRNPUL1, FKBP2, NONO, MYBBP1A, SLC25A5, COPS7B, MLEC, TMEM132A, CHD4, COL12A1, RTRAF, HNRNPD, PSMD7, ACSS3, AKR1B1, HPSE, DNAJC9, FUBP1, TBC1D9B, ELP5, DNM2, LOXL4, UCHL3, BUB3, STIP1, JUP, COMMD9, LAD1, LRRC41, HLA-B, NSUN2, GSTT1, POLR2H, HMGN1, CD63, ARFGEF3, TSC22D4, SRPRB, PALM, APOE, BAX, LAMB3, MTOR, ITIH2, SDC4, TRIM25, FTL, APOC3, HDHD2, ALDH6A1, PGLS, TAP2, MRPL38, ENO3, MSLN, XPO7, COL5A2, SERPINB1, HSPA4L, THBS1, ME1, NDUFB8, TF, ATP5F1A, TECR, LSP1, RPL30, WARS1, GPD1L, AMDHD2, VAPA, GPNMB, COPG1, PSME3, LAMA5, NAPA, VPS26A, PSMD3, TIGAR, ARPC2, PRKAR2A, NXF1, PSPH, YWHAE, PFDN4, STK39, ALDH1L1, TSPAN6, SLC25A11, ACY1, POLR2B, PDIA4, SLC25A6, RPL10A, VPS18, MCCC2, AP1S1, ARHGDIB, CAPZA2, ACTN2, ARF6, FUT8, SYNGR2, RPS9, RPL18, C5, CPT1A, RPS2, AHSG, DHRS2, DPY30, DDX5, CAPN2, PKM, MSH2, LONP1, SRRT, AGA, ASPN, SCYL1, SRSF9, ANP32B, TXNDC17, EIF3D, ATP5PB, SRRM2, STAT1, NUP133, MSI2, S100A11, LTF, CCDC6, LAMA2, TCOF1, PSMB8, DDAH1, DDAH2, SKP1, ENDOD1, PTPA, ITIH6, KRT5, HNRNPH1, NDUFV1, FABP7, EIF3B, KRT9, CFI, BCAM, PTMS, RAB5C, NDUFV2, ALDH3A2, FN1, XPO1, HLA-DRA, CLIP2, NOP56, IPO9, ATL3, ITGA2B, LGALS3BP, H1-0, PHB1, DCTPP1, HSPA4, PFDN5, CDK2AP1, B4GALT5, CASP14, RPS11, TTLL12, CAST, HCFC1, OGN, UQCRB, NUP85, NDUFB4, GGCX, GMDS, CNOT9, OPLAH, TCN1, HBA1, VKORC1, DNPEP, HSD17B11, CMA1, CNN2, CCT8, HYI, NGFR, NAA20, TFRC, GSPT1, GLB1, SRP72, CYB5R2, TWF2, COASY, PFKM, PSMA6, NXN, RARS1, ST14, ADH5, AP3B1, ANXA1, OSBP, DNM1L, MYADM, ARPC5L, ECHDC1, CEACAM1, AIFM1, SRP14, RPL31, A1BG, LBR, BGN, VPS25, PRKAR1A, OAS1, FDPS, MUC7, RNPEP, SPRYD4, CDC37, HAAO, EHBP1L1, MAOB, PTDSS1, PSMD6, TOR1AIP1, DDB1, CAPS, MAOA, ACAD8, MTAP, PSMD2, RRM2B, COL8A1, AGPAT1, ACAT2, GCN1, CNOT1, NAE1, DOCK7, APEX1, CRYM, WDR13, C1QC, FERMT3, DGLUCY, SRP9, BCS1L, NQO2, MARCKSL1, NAPRT, ADSS2, UFM1, EIF3G, CORO1B, PTBP1, FGA, PKP4, DDX21, SOD2, PCBD1, ATG3, CREG1, HSD17B12, MYH2, ARSA, GNAI2, DCN, CTSG, PI15, CORO1C, SSR3, CCT5, SNRPD1, TXNRD1, CES1, SNRNP200, CLEC3B, SEC24A, PTPRF, SCAMP2, COL6A6, IARS1, SDR39U1, COLGALT1, GSTM4, GIT1, UNC45A, TSN, DDX42, LMNB1, FBN1, A2M, SDHB, PRPF8, RNF213, CC2D1A, RPL7, AGR3, THUMPD1, STT3A, NDUFA12, PPP1R7, FBXO2, CTSD, FARSA, APOB, ABHD10, PGM2, NPC2, PLXNB2, NUP155, CKM, ORM1, SPP2, TUBB2A, AZGP1, RPS13, AKR7A2, SUCLG2, CRISPLD1, SMC1A, CTSC, RPN2, NAA38, OXR1, PCCA, SLC75A1, COG8, NAGA, TMED10, ITGA6, RBX1, PSMB1, ACOX1, CSRP1, SACM1L, PCOLCE, EIF2B5, RPL28, TST, NNT, PSMB5, EFEMP1, ADIRF, PTMA, TTN, B3GNT3, HNRNPL, F13A1, ELAVL1, HID1, MYL11, ABCE1, ZG16B, HSD17B10, LAMTOR1, SNRPD3, CPA4, FLNC, PON2, KRT15, RPL8, MUC5B, RPS14, RANBP2, GRB7, PI4KA, PDGFC, RAB2A, ITLN1, KRT78, CDK5RAP3, TFAM, ACP1, AK3, WDR82, PTK7, EIF3I, FKBP15, PGM1, GSTO1, TUFM, USP5, ENTPD2, UBE2M, SRSF3, YARS1, MAP7, PPA2, WDR37, SLC25A24, PFKP, TNS1, PDCD5, PSAP, PTGES2, DDX17, TIMM50, CBFB, RASAL1, ACTR2, PALD1, AIMP2, CHCHD3, EIF3A, LYZ, TRAM1, MGST2, PRMT5, SH3BP1, SREK1, EIF4H, BAG6, PLCD1, DSC2, LAMA1, CS, GDI1, MUC1, SORBS1, PCYOX1, RAB21, MAN2B2, CPD, MAT2B, HNRNPH3, GNPNAT1, NPEPPS, RPL5, PPIL1, TLN1, HLA-DRB1, SLTM, SERPINI1, PATL1, HDGF, STIM1, COL7A1, CSPG4, ATP1B3, NFKB1, MB, PSIP1, HAT1, HSPB6, GGCT, FBLN5, SLC12A2, EIF4A3, ATP6V1E1, GSN, IPO7, PLG, SEC13, SERBP1, CCT6A, SNRPE, SH3BGRL, ZNF207, SEH1L, ACSL1, SCPEP1, EIF2S1, CTSZ, ASAH1, KRT8, NID1, TINAGL1, METAP2, RBP1, NAMPT, BAG3, SERPING1, ACSL3, NDUFA13, UBE4A, FLG2, EFEMP2, LMAN1, CTNNA1, LMAN2, ATIC, SEC24B, SNX18, SRI, ENPP1, ACIN1, HMGB2, GSTP1, SLC25A1, POR, MTHFD1, RHOG, ENPP2, MPST, CBR1, CFH, RPS25, ANKH, LANCL2, ADSL, CTNNBL1, FNTA, GDI2, DDI2, EIF5, ARFIP1, HDDC2, FN3KRP, MYBPC1, NDUFA5, ANXA6, AAMDC, COG5, HLA-DQB1, ANGPTL7, CRTAC1, DCXR, PSMD11, DSTN, ALOX15B, DKC1, SERPINB5, NUP93, PYCARD, VTN, HIF1AN, FASN, PRELP, LMF2, ASPH, THY1, PSMB10, AKAP12, SNRNP70, YBX3, RIC8A, NENF, PPP1R13L, ATP6V1G1, KARS1, PALLD, NDUFB10, GUSB, XRCC6, MANBA, EPS15, LTBP1, RAB1A, NPLOC4, NCSTN, TXNL1, YIF1A, RDH10, CYB5A, NUP35, CTSH, NUP160, LXN, ITGA2, SLC4A1, ELN, PTGIS, TMED3, SYNE2, RMDN3, MYH14, SORD, EIF4A2, ATP5PF, ANK1, LYPLA1, C1QB, EEF1G, SYPL1, HDGFL2, DYNC1I2, DMD, FUT2, CAPN1, SYNM, F2, CAPZB, BID, KDELR2, ALB, FHL1, HYOU1, TMX1, EIF3K, TMEM14C, MT-CYB, SUPT16H, PPP1R14B, SUSD2, GSTM3, ACSM1, SERPINA1, COX7A2, PROM1, CKAP4, DLST, COL8A2, G3BP2, STUB1, LPL, HSP90AA1, SLC3A2, TM9SF4, SSH3, PSMD12, NAGLU, SUN1, ERP44, C12orf57, S100A2, NELFB, RELA, SGSH, DDX6, SF1, HADHA, GOLPH3, HNRNPA3, PTGFRN, UPF1, MAPK3, UBQLN4, DLAT, NDUFA2, YWHAQ, TOMM40, DNAJB2, CLTA, THRAP3, SRPRA, CPM, CBR3, DPP7, RPS3, PLD3, RPL35A, ARHGEF2, NAAA, KTN1, RCN2, PTPRC, PMPCA, TBC1D17, ADD1, DIABLO, DRAP1, DARS1, GSR, VASN, EPHX2, ATP5PD, CTF1, EIF5B, LMNB2, USP14, TGM2, EVPL, HPRT1, MAGED2, NARS1, NMT1, FAM3D, RCC1, HBB, EPS8L1, RAB14, ANP32A, KDSR, VWF, GOSR1, CGN, LY75, NT5C2, MYO18A, RO60, ARF5, WFDC2, ETHE1, MTA2, DPYSL2, PSMA2, TIMP1, MPZ, WDR11, AGR2, CDH1, FTO, CYB5R3, ECM1, FCGBP, SPTA1, GFPT1, ACSS1, KIF13B, MAP1B, YWHAG, LIMA1, COX5A, CAPZA1, RTCB, WDR36, MGP, PTPRG, MAP1S, SUCLG1, UQCRH, OLFM4, TMED4, XRN2, S100A6, FBN2, OXCT1, VPS26B, MFGE8, LRPPRC, MYO1D, PIK3AP1, IDH1, ITPR3, PEF1, IMPDH2, FKBP3, G3BP1, MIA, KRT7, LAMA3, DHRS7, AP2A1, NUCB1, SLC27A3, CLIC1, SEC11A, MACROH2A2, EFTUD2, IPO4, H1-5, EIF2B4, TPP1, TMT1A, KRT19, ISG15, AKR1A1, CLTC, RPL34, RAB3A, FXYD2, MATN2, EIF4G1, DCUN1D1, PPFIBP2, RPL17, TRA2A, SNU13, DBNL, INF2, YAP1, HPX, FARSB, CALML3, SERPINB6, SLC27A1, PLPBP, CAPNS1, KRT4, HUWE1, GLG1, NDRG1, COG6, ATP2A3, CA1, ITGB4, ESD, JCHAIN, HCLS1, ADAM10, NUDCD3, MMP2, HEXA, UBA2, MTCH2, SUN2, FLAD1, GAK, TARS2, PGK1, HSPG2, NBAS, C1orf116, RPL22, ACP2, MAN2A1, CFL1, AIMP1, TM9SF2, GGH, GSS, SMC3, EPB41L2, SLC35B2, HSD17B2, AK2, GATD3, AOC3, ARL3, RPL11, S100A10, CMAS, GPX1, MUCL1, DHX9, TCERG1, XDH, MAP4, AK4, ATP5PO, ANK2, PPT1, ANXA3, USP8, KPNB1, ITPR2, NDRG2, DPP4, HAPLN3, NAXE, SRSF5, COL17A1, PPCS, PPP5C, YWHAH, PFN2, ANXA11, SCFD1, LNPEP, CD99, SUMF1, ZYX, TES, POMGNT2, GFM1, LRPAP1, ATP5MK, NDUFS2, MT-CO2, ETFB, TMX4, PLXDC2, CRKL, HNRNPH2, SUB1, PDHA1, ATP5MG, ACAD9, RPL21, TUBAL3, RBBP9, CHTOP, MGAT1, DPT, AHSA1, SEC16A, C6, ARL2, SLC25A4, WDR1, PIP, COL1A1, NCBP1, AP3S1, PNPO, RPS8, SCARB2, ACO2, TOMM20, HNRNPAB, FAM107B, AQP5, ACTR1B, NME3, EIF4EBP2, GOLM1, PRPSAP2, PDCD6IP, DR1, GNS, YIPF2, STRAP, ADK, OSTF1, LRRFIP1, EPHB3, AP1G1, GALK1, IGFALS, HMGB3, COPS8, ACLY, PSMD14, NAGK, FAU, NCDN, TJP1, SMR3B, PGM3, PARVA, ANXA7, CLINT1, MELTF, RBBP4, COL18A1, NDUFS8, BLMH, CAB39, EIF4A1, CCT3, COL4A3, HIBCH, CRISP3, MNDA, NIPSNAP2, TMED2, PRKACB, PSMD13, GNAI3, KHSRP, MAN2C1, MRC2, CBX3, PYGM, S100P, DECR1, CILP, PDLIM5, ITM2B, EIF2AK2, SEC61B, CPT2, EEF1E1, ERMP1, CAVIN1, RTN4, SRPX, IVD, IMPA1, PDLIM7, C8A, BLVRA, FAM3C, SFXN1, FARP1, ARFGAP3, SFPQ, CUL3, TRIM28, SBDS, LRRC1, NFIB, ATP1A1, ECHS1, FBXO7, EHD1, SEMA3G, SSB, GPX4, MYOF, TBCA, HDLBP, CUL7, RAB29, GOT1, FBP1, S100B, ENAH, TPM1, DPP3, TK2, GNAQ, AGT, ALDH1A3, QSOX1, LRRC15, SUOX, CAD, RPL15, ARHGEF1, CALD1, HSP90AB1, MXRA5, PHYHD1, PRDX5, ERGIC3, GNA13, TMED9, RHOA, MYDGF, CLIC4, PEBP1, GOLGB1, NIT1, KRT16, AKR1C1, POGLUT3, F9, PXDN, STX12, AKR1B15, MTDH, ERGIC2, RUSF1, ERBB2, PBXIP1, MYLK, APPL1, NAP1L4, CD14, KDELR1, RPS3A, SOD1, SEPHS1, GALNT7, TNPO1, MMAB, FAHD1, GAPDH, DDOST, ACBD3, TIMP3, TKFC, ARHGDIA, PSMB3, FBN3, HADH, PLEC, GOLGA3, NUTF2, PUF60, DEK, S100A14, DSG3, TAGLN, LUC7L2, SBSPON, C4B, GNAS, CENPV, PPIA, PSMA3, HNRNPK, RPL13, VAV2, FAM114A1, PSMB9, CTNNB1, UBA6, NIBAN1, PSMB2, SH3BGRL3, GORASP2, DHRS1, RAB8A, ACACA, SGTA, SFXN3, BCL2, C4BPA, CRACR2B, SERPINA3, SRP68, GTF2F1, POP1, COL6A1, SSR4, ITGB5, MVP, WBP2, ECPAS, STOM, HDAC1, ECHDC2, KRT10, KDM5C, IRF6, COL4A5, TRA2B, MAPT, TMSB4X, UBA5, DBN1, ARPC3, HSPA12A, C1QTNF3, POSTN, ANKRD13A, GHDC, OLFML3, DCD, PDLIM1, SNTB2, RPN1, PABPC4, PRMT1, SLC25A13, CD44, DNAAF5, CCT2, TMEM33, GRB2, DHCR7, HDDC3, VTCN1, SUMF2, H3-7, AP1M2, MYH9, CUL5, MIA3, APOH, NUP214, SEC11C, CRABP1, NQO1, ATP1B1, LDHB, BANF1, HSPA8, CAPG, XPO5, RER1, LARS1, RPS7, PRDX1, CSE1L, VAT1, NCCRP1, SERPINC1, AGTRAP, SF3B4, RCN1, CARS2, CRK, PACSIN2, PGM5, SH3GLB2, FBLN1, SF3B6, CRABP2, GLOD4, LEMD2, TP53BP1, PADI2, RCN3, RPL23A, SERPINF2, CYP4X1, P3H1, RARRES1, PDAP1, SNRPF, CDC5L, DDR1, PLP2, PGLYRP2, SLC1A5, GMPPA, SF3B3, DNAJA2, RUVBL2, ARL1, TUBB3, SARS2, ALDH18A1, SUGT1, PSMC3, PRRC1, HTRA1, S100A13, VASP, ETFA, CASP6, SYNE3, IRF2BPL, HP1BP3, SNAP23, PGM2L1, KRT2, RPS18, THSD4, CNN3, LIG3, RPL6, RDH11, SGPL1, HARS1, LPCAT2, EIF1, F11R, H1-10, COPS7A, PRKAR2B, IL17B, GPC1, SMU1, HMGCS2, ALCAM, SLC39A11, HLA-DPA1, VWA1, RPL37A, EMC2, LMNA, WASF2, TUBB6, AP3D1, LRG1, OSGEP, TMSB10, SPARC, VKORC1L1, API5, CD81, TUBA1B, ASL, APOA1, SON, TIMM8A, COL10A1, RPRD1B, VPS4B, PDXDC1, CSTB, PRKCD, VCL, MSH6, VDAC1, HK1, RSU1, GLYR1, NHERF2, CASQ1, CPNE3, GPD2, BKGD, COX5B, NNMT, MMP12, ACTA1, AMPD2, DMBT1, PRDX2, RNH1, NDUFA9, CSRP2, NSF, C6orf58, LAMTOR5, COL6A3, CHID1, NUBP2, LAMB2, CYP1B1, HINT1, NHP2, GNB1, GRHPR, ISYNA1, PSMA5, DRG1, PSMB7, SORBS3, CCS, EIF4B, APEH, GLUL, APOD, STX7, STAT5A, PMVK, EIF6, NPNT, MROH1, LAMC1, PYM1, PHGDH, ENPP3, ARL6IP6, MSN, RAB10, U2AF2, RBM12B, HDHD3, VPS35, USP39, TRIM29, PCP4, GPS1, PEPD, CSK, FKBP11, FMOD, PSMF1, UBXN4, ELAPOR1, ODR4, EIF3M, ABLIM1, AKR7A3, SEC31A, ANK3, VCAN, ACAA2, RTN1, UBAP2L, U2SURP, HLA-A, PPME1, ANPEP, MIF, FLOT1, LANCL1, COCH, DHX15, TNPO2, SRSF2, PAXX, VPS29, LPP, NHLRC3, USO1, DHRS7B, EEF1B2, BRCC3, PDE5A, NOL3, RANBP1, TCIRG1, HSBP1, PRH1, DCAKD, SET, EFS, GOT2, ARL6IP5, CPA3, CA2, COL1A2, SELENOM, KNG1, NUCKS1, GALNT1, ECH1, EZR, CLU, RPA3, TSLIG3B, TGFBI, OSBPL8, ERP29, PRKDC, RDX, KIAA1614, RPA2, FH, RPS27, LAMC2, LAMTOR3, PACSIN3, DNAJC10, RCC2
Column: ODI-31-865-s004.ods-Suppl__T2-Unnamed_23

Genes (731): YWHAG, PFN2, GLG1, GFPT1, GNL1, MAN2C1, FCGBP, COPA, SNRPB2, RAB14, PDIA6, AARS1, ASPH, PLS3, SRP68, RPS14, CD59, MGLL, UGDH, FKBP11, NOLC1, AGL, CCT3, PAICS, SART3, RAB2A, HADHB, APOD, TMED9, GGCT, RBM14, ACAT1, RPS2, COPG2, DDOST, TM9SF2, MATN2, MTAP, SEC23IP, USP9X, BID, CYB5A, DDRGK1, ATP2A3, C9, PTPN1, ALDH1L1, KRT23, PMVK, CARS1, GP2, GFUS, PRKACB, HNRNPH3, PPIA, FTL, RPS23, SH3BGRL3, DMD, MYL9, APPL1, HP1BP3, RPS20, HEXB, NUMA1, SEC13, LMAN1, ATP5F1A, ACLY, PRDX2, RAB29, ARSA, EIF5, ATP1B1, ESD, PPIB, TM9SF4, ZG16B, CD99, GOSR1, DAD1, FBP1, UQCRB, AIP, P4HB, B2M, COG1, GOLM1, NUDCD3, MT-CYB, NDRG2, CA1, COL12A1, SLC44A2, SRP9, BAG3, ARL6IP5, GLO1, MUC7, PRKAR2A, TRAM1, DSC2, TOMM20, ATP5F1D, GNPNAT1, DBI, C6orf58, PNPO, HACD3, RPL5, TTC38, FASN, TRIM29, ALDH18A1, RPL8, PCCA, SNTB2, SEC11C, RPL22, RPLP2, CDC37, NUTF2, LUM, MLPH, RAB3D, SCPEP1, EIF2B4, SNX1, FBLN2, COPB1, LEMD2, ARL3, EEF1G, CTTN, RPL10, ELAPOR1, IDH1, SRPRB, RPL11, NDUFS8, NDUFB4, HDLBP, APCS, TMED3, ALDH6A1, RPL9, PEA15, SUCLG2, ANXA5, AP3D1, CAPS, SF3B2, SLC44A1, USO1, NOP56, TTLL12, CES1, GOLGA2, SLC27A1, MGAT1, KRT10, HNRNPU, RPL27, PARP1, RPS28, S100A11, CCT4, PDIA4, RPS13, ATP5PF, CPA3, RPL31, TMSB10, LDHA, COPS7B, CTBP2, CRAT, TUBA1B, RPS21, CRYL1, PTGFRN, ARL6IP6, NDUFA5, RPL30, PFKM, TMEM258, RPSA, TCERG1, FLOT1, SLC27A3, RPL29, NPLOC4, SPTBN1, ESYT1, ALDH1A3, RPL7A, ACTB, GALNT6, MSN, UFM1, CYB5R3, SLC75A1, PRDX1, SEC31A, RPL18, GLIPR2, SNRPD2, COL6A2, ARCN1, RUVBL1, CMPK1, RPS27, CAP1, RIC8A, DARS1, SNRNP70, NHP2, HSP90B1, GPI, CCT8, RPL23, GNAS, FBXO2, SRSF7, SLC25A11, GSN, COL6A3, NELFA, HLA-DRB1, NFIB, AGT, TMED10, NDUFV2, LRRC59, AKR1A1, GRHPR, RBBP4, RAB7A, TMEM109, TRIM28, MYDGF, HLA-DQB1, ACAT2, FN1, SDC1, PGM3, GLRX, SKP1, NXF1, PPP1R12A, LSM3, SPCS2, SLC39A7, GART, ACBD3, NDUFS1, MYH11, RPL7, XRCC5, DR1, HSP90AB1, SUCLA2, OTUB1, SEC16A, GUK1, KRT1, ARFIP2, SETD3, HSP90AA1, PAFAH1B2, PRDX4, RPL14, STT3A, RPL35, TMEM43, TTR, ITPA, JMJD7, HSPH1, NIBAN1, MUC5B, APOA2, GNAQ, CCT5, ATIC, PRPF8, RPL19, TRIM23, FDPS, FKBP2, POSTN, LUC7L3, LPP, CTSG, EIF3K, ARL1, RPS16, TXN, CAPG, COG5, HNRNPC, CBR1, SEC63, STX7, XPO1, TPD52L2, SYNGR2, G6PD, MRPL38, CTNND1, RAB27B, PGM1, AP1G1, GLTP, S100B, AGR2, LRBA, RPS18, EEF1B2, PRMT5, H1-0, DNM1L, RPL35A, ALG11, ENO1, HK1, ARHGAP1, UBA1, UBE2K, TKFC, TUBB2A, RPA3, SERPINH1, COPS7A, SON, CKM, NIPSNAP1, MFAP2, RPL10A, GMDS, BUB3, COX5A, DDAH1, UAP1L1, HBB, PSMD13, RPN1, DDI2, TOR1AIP1, DHRS7, EIF2B5, GALNT1, BPIFB2, RPN2, ERP44, COL6A1, SLC39A11, COG3, SUGT1, TPR, DDX21, RPL12, DNAJB1, TNPO1, LMNA, HNRNPH1, PCYOX1, PTK7, RPL6, YBX3, DPP7, CIRBP, ERP29, SLC4A1, SELENOM, HBD, HS1BP3, ELOC, TPM1, COPE, U2AF2, FKBP4, EEF1D, DLG1, PIP4K2C, CSK, STAT3, VCL, HSPA8, SLC1A5, COMT, NDUFB10, EIF6, DDX17, HSPE1, ADK, ARPC2, MOGS, CPD, SSR1, FERMT3, ALDH16A1, HSPA5, SEC22B, KHSRP, CDK5, RASAL1, FERMT2, CTNNB1, RPS11, ESYT2, PFKL, PALLD, CCT7, SCARB2, GAPDH, ALDH9A1, COXFA4, ALDOA, NARS1, RPS27L, TARDBP, TTN, SCRN1, CAT, CKAP4, APOE, AMDHD2, SRP14, MB, MYH2, TAX1BP3, LYPLA1, HDHD2, ETFA, PTGR1, MRPL19, PPME1, MATR3, CAPNS1, HCFC1, EIF2S2, TUBB, ACTN4, CCT2, RPL27A, RPS3, MT-CO2, ILF3, COL15A1, NUDT21, SYPL1, TMEM63A, PLEC, EIF2S1, UBA6, CRYZ, UGP2, NHERF1, NNT, DNAJC10, EXOSC3, SRI, ILF2, SUN2, TMX4, RPL23A, KRT9, RPS15A, LGALS3BP, RO60, CAND1, HID1, PDCD4, CNN1, MAL2, TMED2, IARS1, THBS1, DDAH2, STOML2, RPS7, RELA, HNRNPL, SLC25A12, USP5, MYH9, PCBP2, UFL1, RPL34, NDUFS2, NDUFA10, RPS25, TPT1, CLINT1, IQGAP2, FLNA, CLU, RPL4, CYB5R2, SNRPE, COL1A2, ADAR, LYZ, BLVRA, SNU13, AHCY, PYCARD, ALDH1L2, TXNL1, AOC3, SEC23B, NDUFS3, ATP6V1A, ANXA6, ATP5F1C, SNRNP200, ZW10, MGST3, SNTB1, SBDS, TMSB4X, LASP1, TCP1, RPL18A, FAM3D, TMED4, FUCA1, KHDRBS1, PRPH, PPP2R1A, ATP2A2, LPO, PAFAH1B3, SEC61B, NUCKS1, ARPC1B, NANS, RPL3, SEC61A1, PIP, NIBAN2, CADM1, TNC, SMC1A, PKM, FAM114A1, HUWE1, MAT2A, RPS6, COX4I1, ECHDC1, AP3B1, EML2, S100A9, PGAM5, KRT2, RRBP1, CFB, NDUFV1, IRF2BPL, SORD, DSG2, RPS24, GALNT3, CAPRIN1, BZW2, HYOU1, PHGDH, S100A1, PURA, MGST2, CAST, TPM2, EPRS1, FTH1, PLIN3, DPP3, NAGK, EMC2, LGALS1, CA2, QDPR, TYMP, MAPRE1, FSCN1, HEBP1, ITGA6, AEBP1, RPS9, COTL1, SSRP1, MYL6, RPL24, CORO1B, FXR1, BGN, EFTUD2, COG8, PRKDC, NDUFA2, NME3, PGD, EEF2, ANXA1, HBA1, GMPPA, RAB1A, RPL17, SRP72, GSTP1, TMEM214, STAT1, DCN, PDXDC1, AIFM1, EIF1, EMD, TBL2, PRRC1, PSAP, FMR1, DHX15, TMT1A, HNRNPUL1, FGA, GOT1, ACP2, UBE2N, BANF1, VTN, SCFD1, SPTB, TACSTD2, NAP1L1, PCCB, ATP1A1, MGST1, PSMA6, DRG1, TXNDC5, PGM5, XRCC6, CTSZ, GMPPB, BASP1, NSF, DDX1, RPS19, SND1, ERGIC1, SNRPD3, RPS12, MYOF, MYL1, APEX1, COPZ1, GORASP2, NES, CDK5RAP3, PDHB, DPYSL2, COL4A1, OXR1, CUL5, HLA-DRA, MAPK1IP1L, RPL38, OXSR1, POR, S100A6, YWHAQ, AKR1B1, CMAS, ATP5PB, COPG1, ARF4, NBAS, GDI1, FAM120A, ECH1, SEC24A, GNE, SH3GLB1, RPS3A, GSTM2, TSN, PDIA3, PKP2, RARS1, ACACA, ACO1, RBM47, RUVBL2, SERPINF1, NT5C, RER1, SSR4, YWHAZ, TUBA4A, CALML5, RPS8, VWA1, MRPL4, SPTAN1, TBCB, MYH10, CRYAB, NDUFA9, TMED7, C8G, CAD, RAN, HSPA4, SRSF1, MECP2, TECR, PEBP1, ANXA4, CLIC1, HLA-C, ACTC1, COPB2, SLC35B2, ALDOC, HSPD1, PAFAH1B1, AP1B1, CEACAM6, COX6B1, OGN
Column: ODI-31-865-s004.ods-Suppl__T4-Unnamed_25

Paper: PMC12021308
